Gene lists read by software from the paper's tables and supplementary files (Rummagene). Names were converted to human gene symbols, whatever the organism studied; row order is not kept.

Genes (46): CACNA1A, CACNA1C, CACNA1D, CACNA1E, CACNA1G, CACNA1H, CACNA1I, CATSPERE, CATSPERG, CLCN2, CLCN7, GJA4, KCNA1, KCNA2, KCNA4, KCNB1, KCNB2, KCNC3, KCND2, KCNH5, KCNH7, KCNH8, KCNJ16, KCNJ6, KCNK10, KCNK2, KCNN3, KCNQ2, KCNQ3, KCNQ5, KCNS2, KCNT1, KCNV1, PANX1, PKD2, PKD2L2, RYR2, RYR3, SCN11A, SCN1A, SCN2A, SCN3A, SCN8A, TRPM2, TRPV1, TRPV6
Column: fncel-15-685703.nxml--Gene
Caption: our insight into gene expression changes occurring in the MS brain (Elkjaer et al., **2**)  Profiling expression of unique gene in lesions in WM clusters of healthy and SPMS brainaKCNA1KCNA2KCNA4KCNB1KCNB2KCNC3KCND2KCNQ2KCNQ3KCNQ5KCNV1KCNS2KCNH5KCNH7KCNH8KCNK2KCNK10KCNN3KCNT1KCNJ6KCNJ16SCN1ASCN2ASCN3ASCN8ASCN11ACACNA1CCACNA1DCACNA1ACACNA1ECACNA1GCACNA1HCACNA1IRYR2RYR3TRPM2PKD2PKD2L2TRPV1TRPV6CLCN2CLCN7GJA4PANX1CATSPERGCATSPERE

Paper: PMC8282214
